Paper: PMC12446539 (part 1 of 3)
Gene lists read by software from the paper's tables and supplementary files (Rummagene). Names were converted to human gene symbols, whatever the organism studied; row order is not kept.

Column: mmc2.xls-1182_all-Unnamed_16; mmc2.xls-1182_0_05-Unnamed_37; mmc14.xls-NDNB1_all-Unnamed_16; mmc14.xls-NDNB1_0_05-Unnamed_37
Genes (718): NELFE AARS1 CNR2 PRKAA1 TRIM10 HDAC6 IKBKB DYRK2 RET DUOX2 JAK1 MAP3K1 TBX22 MAP3K12 MAP4 GLB1 BRAF IDH1 FLCN CAMK2G GABARAPL2 SRPK1 XPO1 FBXL2 AURKC MAP3K5 PKM FBXO6 PRKD1 KLHL22 RPS6 MAP3K14 BPIFB4 ESR1 GSK3B PDGFRB RHOB RCBTB2 DLX6 MAPK7 FBXO25 RPS6KA5 GABARAP SYK MUSK TAF10 FBH1 KLHL14 TPM3 GRK4 CDC37 NANS TESK2 MAPK6 KDM4B PRKD3 AKT2 KLHL36 PRKCQ ADRA2C HIF3A LRP1 STK32B DMRTA1 SGK1 TLR4 KLHL23 KLHL38 STK36 KDM1A RPS6KA1 FLNA NUAK2 MAP2K1 NPR2 TRADD CSF1R ASB6 RPS6KA2 MDM4 PDIK1L CUL4A RAG1 GRB2 KLHL13 PTK2B ZBTB17 RCBTB1 NFKBIB FNIP1 IRAK3 CAMK1G PRKCB ACVR2B SKP2 FGFR3 RANBP9 CPEB1 CCDC117 SIRT1 NR2C2 TXN NUFIP1 MERTK MET HTT ITGB2 LMTK3 NFKB1 NR3C2 TRIM17 IKBKG NFKBIE KCNS3 DICER1 PKN2 URI1 MAP3K15 ANXA2 CAMK4 GTF2IRD2 TBXAS1 TCP1 MSR1 FBXO24 FBXO4 PRKX ZBTB7A TXNRD1 SOCS6 CASP8 TRIM7 SIM2 BTK TSSK2 ATF3 UNC45B PCGF1 PRKCA TBK1 HIPK2 ZBTB20 STK33 TOMM34 ANP32D VPS41 CYP2E1 IRAK2 GABARAPL1 RNF10 PIK3AP1 PSAT1 LATS1 TFDP3 GPX4 NFAT5 STK38L MB TAOK3 KLHL25 C9 CD79A CLU PCGF6 NTRK1 CUL5 MTHFD1 ACTB EPRS1 SMYD2 PFAS HIF1A UHRF1 CDC37L1 VPS18 RPS6KL1 SLC34A1 ASB3 LMNA E2F1 FAM162A BRCA1 FBXO3 PUS7 ZC3H7B GSK3A BLM CDKN2A STAT5A PI4K2A RAB40A LRSAM1 CAMKV RPL5 RPS3A NTRK3 DYRK1B EPHA1 PRKAG1 KPNB1 CLK3 GNG2 HBA1 DYRK4 IRF3 TAB1 HMGCR PDGFA STAT2 NR1I3 SLFN11 FOXD4L6 GAN TCF25 CUL2 MATK NOTCH1 GREB1 ASS1 HBG1 TPMT S100A1 TRAF3IP2 RPS6KA6 RIPK3 E2F2 RPS4X KAT8 EIF2AK2 TSG101 ACVRL1 AIP FGF3 PSKH1 HERC6 HBB TRIM37 HCFC1 PRKCI RNGTT RUVBL1 MAP4K2 LATS2 LGALS3BP GRK7 NR1D1 EPHA4 ASB4 NDRG1 TIE1 AGO4 SPTAN1 PRKCH EGFR CHEK1 SPSB3 TARDBP NMNAT2 TFRC FOXM1 STYK1 PTGIS MKX LDHA NOX1 ASB2 BRD4 KHDRBS2 FBXL3 FLT4 MAP3K8 NBN PSMD1 G2E3 GTF2E2 NCSTN NUDC HSF2 NTRK2 NFIC NASP ARRB2 IL1B STING1 STAT3 KLHL10 AREL1 TP73 RHOBTB1 WNK4 PSMB5 FASN DDR2 PRAG1 CUL4B PTK6 FBXL13 CFTR FBXO10 LIMK2 CDK7 FGFR4 ROR2 IRS2 BSG PRKACB FKBP4 PARK7 CDK5R1 BCL2L1 KLHL6 EEF2 FGR NEK9 PIM3 TIMP2 RAPSN SLC6A14 GNAI2 LRP5 SREBF1 FES AURKB MYC RPAP3 TRIM41 CHORDC1 YES1 MTOR ZNF215 KBTBD4 TRAF2 CDK2 PRKCZ CLK2 FASTK ALDOA FBXL12 AICDA RGS11 CD80 CDK9 RGS9 ARHGAP1 PGK1 NCKAP1 TRIM36 NWD1 REV1 LY96 KLHL34 TRIM56 TNK1 RPS6KA3 FKBP8 FBXW5 GRK2 FGFR1 MYO3B IDO1 PRKAA2 SF3B3 TRIM8 TRIM32 WWP1 HECTD3 CDK3 LTBP1 SRPK3 ALPK1 MAP2K5 AXL NUMA1 NR1I2 CAMKK2 MINK1 KLHL26 CPEB3 HP1BP3 RHOBTB2 KCNH2 TRIM73 MYG1 CAMKK1 TSSK6 TADA2A MRE11 FOXP2 KBTBD7 KEAP1 GUCY1B1 MAPT RPL7 CDK11B NAA10 ASB17 SLC12A3 CLCN1 KLHL32 RYK DNAAF9 SUGT1 PPAT STK38 NFRKB ISX PINK1 TAB3 FBXL14 APH1A INSR KPNA5 POGK WASL BID PIM2 THRA ZBTB49 FBXL18 CSNK1A1 TRIM74 ANKMY2 ILK KAT5 DMPK CAMK2A PREB HSPB1 TP53 CUL3 MYLK3 FBXL15 ARAF KCNG1 AARSD1 TESK1 KCNA5 TSSK4 EPAS1 STARD13 ACTN1 LAMP2 SLC1A2 SNRNP200 RAF1 MAP3K9 ACSL4 ERBB4 FHIT FBXO17 BTRC NHLRC1 PNCK NEK8 SIRT2 TSC1 MYLK4 CD38 HCK SPSB1 IARS2 PPP5C HDAC1 STAT1 CAMK2D TTC1 RNF19B PSKH2 TAB2 ZBED4 IRF2 ERBB2 HSPH1 PRPF8 FNIP2 BIRC3 FBXO33 MAPK4 PIH1D1 CLCN2 TRIM2 PRPF19 APOBEC3B GNB2 RNF111 TNFAIP3 EIF4EBP1 TNK2 PTPN22 NR1H3 PIWIL2 MAPK14 MOS RIPK1 KIT CILK1 TYRO3 SGK3 RGS7 TRIM49 STK11 EIF3H MAPK15 APEX2 CTNNAL1 SDF2 RAD50 GBA1 RPLP0 BMX MAP1LC3A WT1 EEF1A2 ERBB3 LIMK1 ASL FANCA YWHAB CDK6 HMGA1 LYN AGO3 REST EPHA2 PPARD NOX3 P2RX7 SPAG1 TSC2 SMURF1 HNRNPA1 DNMT1 FBXO9 EIF2AK1 MAP2K7 MTA1 EPHB1 THAP4 NUP62 CDK18 LARP4B OGT DTX4 MYH9 ARMC5 KCNA6 STIP1 TNNI3K GBP1 CDK15 FBXO28 CPEB2 TEAD2 CDK14 TP53RK BLK MYLK2 ZNF74 ACVR1B SLC6A4 BECN1 SUV39H1 SCAP IKBKE YWHAZ TYK2 RPS6KB1 CAMKMT ACVR1C PRKD2 SP1 FBXW7 RAC1 RUVBL2 PRKCE PPID HIPK4 DCLK2 APOBEC3G UNC45A STK32C AMHR2 CEBPE CXXC1 MAP4K1 RPS6KC1 CUL1 PAFAH1B1 FBXL8 KCTD8 BBX UBA52 PRKN MAST1 PTGS2 RPSA KLHL29 HNF4A FBXW11 ITK IPO4 KSR2 FKBPL PLCG2 PAK6 AIPL1 SH3RF2 CACYBP RSPH6A CARM1 MLLT3 MDH1 RAB3A SVIP LNX1 CDC25A RNF40 FYN CAMK2B OPRM1 VIM PTK2 ITGAL ANAPC2 MAX PRKDC NOX5 TTN FLT1 KLHL15 AKT1 DDX5 PCGF3 FBXW2 KSR1 PRKCG PASK CHAT RSPH3 IGF1R DDR1 DYRK3 BCL2 CEBPB MAP3K11 CTNNB1 SETDB1 FN1 CNN2 CDK4 GPN1 FBXO34 LCK PRDM1 POLR2A MAP4K4 MAST2 NFE2L2 HERC4 PKN1 DNAJC7 PRKG2 PLK3 ITGA2 WSB2 ENC1 DET1 TSSK3 GRPEL1 MAP3K2 WTAP BRCA2 UBA1 BMPR1A DDX24 SREBF2 MAP1LC3B FBXO27 DAPK3 MAP3K3 BCL6 NEK11 DAPK2 ABCC1 RFWD3 INSRR HSPA9 KCNQ4 TH FER MDM2 EPHB6 TLR7 AXIN1 SGK2 SNCA ITPR3 GRK6 RGS6 TGFBR1 CAPN1 MEPCE ALK SLC9A1 FRK ANLN FBXO40 KLHL1 FBXO38 TLR9 CHUK ACTG1 MAP3K6 ZMYND10 ULK1 ABL1 APOBEC3C MAFG

Column: mmc2.xls-1182_all-Unnamed_23
Genes (612): SH3RF1 PLCG2 CTNNB1 MAPT STK32C TPM3 PTK2B PFAS MSN RAB3IP TAOK3 CD74 KBTBD4 EEF2 TNK2 PPARD CUL1 NUF2 SETDB1 NEK9 MTOR RHOB UBA52 RNF11 NEK7 JAK1 BIRC6 PRKAA1 ALG9 FLCN ESPL1 RAB3A CUL4A ADPRS LDHA FERMT2 FYCO1 HIF1A CEBPB SIL1 STK3 STAT3 BCL10 PXN RPS6KC1 PRKCI MAP3K3 TNFAIP3 GABARAPL1 LRSAM1 ACTB FANCA ZNF706 MTA1 ARAF FGF2 DESI1 KLHL12 PRKD3 IST1 HMOX2 AAR2 CDK4 AXL DDX24 CPEB2 TP73 TBK1 CDC37L1 LARP4B CLK3 RGS3 HIP1R VPS18 ALOX15B KLHL36 HCFC2 KAT5 EIF3H APOBEC3C FAM162A PTGS2 ICE2 VPS41 FGFR1 RAPH1 RYR3 CDKN2A NUP62 LYN RIPK2 MAP3K7 BRD4 BIRC2 GABARAPL2 DDX5 BLM CDK11B RPAP3 CAPN1 DISP2 IDNK EPHA4 CLCC1 TRIM65 HSPH1 ARHGAP1 LIMK1 CHORDC1 HSPB1 IRF2 LRP1 FBXW11 FOXP1 TYMS SREBF2 PRKACB LMNA MAP1B PRPF8 PPID CNN2 GNG12 TRAF2 STXBP5 CDK9 PIKFYVE NFIC SREBF1 PARK7 ITGA2 FBXO4 CDC37 TCP1 ITGB2 ULK1 EP400 FBXO22 SVIP MAPK3 WWP1 RUVBL1 RESF1 GTF2I FRK ARMC5 NFKBIB ACTN1 KCNQ5 MYO1F DYRK1A NBN SLFN11 PLK1 PRPF19 TSG101 ZBTB11 LTBP1 CDC23 THAP4 ZNF207 HCFC1 MAP2K7 DNAJC7 BCL3 FKBP4 TRIM47 YWHAB SUSD2 NCSTN AURKB ACTG1 RNF19A TCF25 FKBP8 NOTCH3 MARVELD2 CDK5 FBXL20 CACYBP PRKD2 PITX1 RPL5 NR2C2 ANXA2 NUDC LY75 STK38 GLB1 MAX PSIP1 ABCC1 CAMKK1 PRKX RNGTT KCMF1 FGFR1OP2 HERC6 KLHL22 ERBB2 WNK3 TSSC4 EPHB4 IGF1R FER ABL1 ILK MAP3K1 TICAM1 GAN MDM2 PKN2 RPS6 MYBPC2 DNMT1 SDF2 KSR1 RYBP THOP1 NMNAT1 MET PRKCE SLC12A2 UNC45A FBXL8 PPP5C NANS GNB2 CSNK1A1 SNRNP200 FOXK2 MTHFD1 ISYNA1 EIF2B5 CNOT12 TIMP2 MAT2B NDRG1 PDF TSC2 TAB3 KEAP1 MAP2K5 PRKAA2 SF3B3 VIM RIPK1 SP1 ANAPC2 FBXO3 CDK13 SNCA NFKBIE URI1 TES EML4 PTK6 SRPK2 GABARAP MAP4K2 WTAP ACTR8 STK11 PKN1 HTT NOTCH1 AARSD1 KCTD5 ZBED1 POGK DTX4 ALDOA PSMB5 CAPZB CUL4B MAP4K4 RPS6KA6 SMYD2 GUCY1A1 KDM4B GBP1 RPS6KA1 LGALS3BP PGK1 PRKAG1 MORF4L2 PRKCH DMD OPLAH CAMK2B LNPK BSG PRKCA STK38L AKT2 EPHA2 KIAA0232 CD320 PCGF2 NPNT CASP8 FBXL18 IRAK1 SOAT1 PCF11 RUVBL2 AIP TNK1 KLHL5 KHDRBS2 HMGCL CNPY4 EGFR ATF2 SUGT1 SMURF1 TRIM2 STING1 P2RX6 FBXO11 BMPR1A RPL7 DDR1 FBXW5 RETSAT SPAG1 DLST SKP2 IKBKB KLHL14 FBXO6 PMVK CYP27A1 NCKAP1 NFRKB RPS6KA3 HERC4 STK33 PPAT GNAI2 PIH1D1 CARM1 RNF40 TARDBP SRPK1 MUL1 LMO7 TTN TXNRD1 DAP3 MINK1 RPS3A CHAMP1 PUS7 CAMKK2 WRNIP1 PRKD1 PI4K2A HDAC1 BCL2L1 STAT5A IPO4 CTNNAL1 MEPCE ENC1 AMFR CDK7 DRG2 MDH1 IARS2 KPNB1 GRK6 RPS4X RFWD3 ANKMY2 SGF29 IDH1 BPHL CDK6 YES1 ZBTB7A TPMT ANP32B HECTD3 NR3C2 FBXL15 LBR ASB6 PTK2 EIF2AK1 POLR2A BRCA2 LIMK2 HSF1 KDM1A IL18 IRS2 EIF4EBP1 KCNQ2 NHERF2 CAMK2A BECN1 MAP4 SLC6A15 NTPCR FKBPL RPSA IKBKG MAP3K11 RPS6KA2 HSPA14 RAD50 PRKCZ CDK18 NUAK1 PKM PSAT1 ANLN AHSG EPHB1 DICER1 ERBB3 ZNF484 PAFAH1B1 OGT FBXL12 HMGA1 FNIP1 ASS1 PASK CDK3 RCSD1 DCK UBA1 KIRREL2 TEAD1 BRAT1 FBXO9 TP53 TFRC RGS10 FBXO30 TRIM36 TTC1 PGGT1B HDAC6 TRIM56 LAMP2 SLC19A2 SLC6A11 PSMD1 GRK2 HSPA9 NGRN MRE11 KAT8 TGFBR1 CUL5 NFKB1 BTG1 GRPEL1 SPTAN1 HAX1 AKT1 TXN ZMYM4 DLGAP5 GPX4 PARG FZD7 BRAF FASTKD4 CLK2 STARD13 NUMA1 HNRNPA1 EPHA1 ZC3H7B PAK6 CUL3 CHUK CPD FHIT MAP2K1 PRCP MKRN2 KBTBD6 PTPN21 MAST2 INSR TRIAP1 SCAP KLHDC4 TAB2 YWHAZ MB NASP CDK2 CHEK1 CXXC1 RANBP9 GSK3B NVL DDR2 TRADD STIP1 APEX2 SIRT2 PREB TP53RK NFATC3 NR1H2 KPNA5 BBX RNF10 PIN4 EEF1A2 TRIM32 PCGF6 PRKDC GRB7 CAMK2D DAPK3 STK36 STAT1 GPN1 TBXAS1 FOXC1 CFLAR GSK3A ASL FLNA ITPR3 RPS6KB1 NEK1 DYSF LATS1 CLU RPLP0 SLC33A1 MYH9 HIF1AN FBXW2 C9 ITGA6 TYK2 DTYMK ARRB2 ROR1 TGS1 TFDP1 TAF10 MLLT1 CCDC117 BMS1 MAP3K5 LRP5 TOMM34 CPEB3 CAMK2G STAT2 CAMK1D TLR4 MAPK14 BID TSC1 FBXO38 RPS6KA5 GRB2 NAA10 PDIA6 C1QBP RAC1 RCAN3 ACSL4 IRF3 MAFG ITIH4 NFAT5 HP1BP3 FASN APOB RAF1 SIRT1 UHRF1 RSL24D1 GTF2E2 CSF1 SPRYD7 HBB TADA1 MAP3K6 SYK APH1A FLRT3 NQO2 TRIM4 WASL KLHL26 MAP3K2 MYLK ASAP3 CAMKMT TRAF3IP2 FN1 EIF2AK2 EPRS1 XPO1 AXIN1 C11orf98 GATM CUL2

Column: mmc2.xls-1182_all-Unnamed_26
Genes (260): CLK3 TSC1 BSG NEK9 FBXO17 DNAJC7 TFDP3 HSPB1 PRKACB PRPF19 EPHB6 FNIP1 POGK RIPK3 ERBB2 SIRT2 NFE2L2 CDK18 TOMM34 PRDM1 MTHFD1 MET AARSD1 PLK3 NFIC NTRK3 LY96 CDK9 ANAPC2 CD38 BLM EPHA2 NOX1 VPS41 MYG1 AXL BTRC KCNH2 MAPK6 ISX IGF1R GABARAPL2 ZBTB20 KLHL10 MAP3K6 TSC2 IRS2 STING1 ACVR1B ZBED4 CDK6 KIT ZC3H7B HSPH1 SLC12A3 STYK1 CTNNAL1 AURKB CHUK HECTD3 MAST2 KCTD8 FER PRKDC PDGFA KLHL26 KLHL34 PRKD3 SKP2 STK11 DNMT1 LGALS3BP MEPCE PDGFRB WSB2 MAP2K7 NBN ARAF FBXO6 GBA1 GNAI2 DMPK GBP1 LRSAM1 PTK2B EPAS1 BRCA1 MDM2 MERTK MAP3K2 MAPK4 FOXD4L6 NOX3 CLU MAP2K5 HERC6 PUS7 SLC6A4 LMNA BIRC3 FBH1 UHRF1 KLHL32 RPS6 PFAS GRK6 GPN1 NFKB1 CEBPE THAP4 GRK4 KAT5 CAMK2D KLHL1 HIPK2 PRKN PTK6 GLB1 EPHB1 SIRT1 FBXO10 FOXP2 APEX2 RPLP0 CDK7 LAMP2 OGT SH3RF2 FBXL3 WASL OPRM1 TAB3 TCF25 TYRO3 CAMK2G ANLN HP1BP3 CDK11B HERC4 TIMP2 EIF2AK2 TAF10 RIPK1 NUP62 IDH1 WTAP HDAC6 IARS2 CHORDC1 CAMK2A WT1 LTBP1 NFRKB DET1 HCFC1 RNGTT MRE11 CAPN1 FES TBK1 MOS MDH1 UNC45A KLHL36 UNC45B BID NMNAT2 PREB CNR2 ANKMY2 EPHA4 CUL5 HMGCR STARD13 SP1 FNIP2 HIF3A NFAT5 SNCA RSPH6A FLT4 PTK2 PRKX MINK1 DCLK2 RPS4X NTRK1 CEBPB BLK FHIT RSPH3 FANCA KDM4B BECN1 KLHL38 TRIM49 GRK7 CDK5R1 FBXL18 PINK1 MAP4K4 HTT FBXL2 PRKG2 MYC TRAF2 EGFR CAMK4 MAP2K1 RAPSN NUFIP1 KCNA5 TH STAT2 EIF4EBP1 DDX5 ACVR2B DMRTA1 PPAT STK38 NTRK2 ACVR1C DDX24 LRP1 TRIM2 PI4K2A ZBTB17 ROR2 PRPF8 KHDRBS2 ACVRL1 YWHAB FBXL8 RAB3A HCK PRKD2 CDK15 NOX5 ITGB2 CHEK1 KLHL29 MAPK7 CXXC1 ESR1 FOXM1 STK32B AURKC MDM4 NFKBIE CDK14 TYK2 DDR1 KCNA6 HIPK4 FLT1 RNF40 KCNG1 PASK ILK PRKAG1

Column: mmc2.xls-1182_all-Unnamed_30
Genes (21): MINK1 ANKMY2 TSG101 LCK RPLP0 HBG1 FBXO10 TNK1 MAP4K4 FBXL8 HSPB1 HBB NUP62 BPIFB4 ISX STK33 EEF1A2 HERC4 ESR1 RIPK1 HNRNPA1

Column: mmc2.xls-1182_all-Unnamed_34
Genes (22): FOXP2 ACVR1C MYG1 ACVR2B SETDB1 ACVRL1 SDF2 GRK4 NDRG1 MINK1 HSPB1 ROR2 CDK5R1 HERC4 ZNF74 DLX6 HBG1 RNGTT ACVR1B SRPK1 PARK7 HBB

Column: mmc2.xls-1182_all-How_many_of_the_737_previously_reported_HSP90AB1_interactors_were_found_in_the_IPA_results_1
Genes (376): KLHL10 STAT2 TIE1 VPS41 HTT BECN1 PDGFA KLHL29 CEBPB FLT4 CUL5 ACVRL1 DMPK LTBP1 ERBB3 GRK7 GBA1 ERBB2 APOBEC3C NFAT5 HP1BP3 ZBTB20 HCFC1 PRKX DDR1 HSPB1 FOXM1 PFAS NFKBIB RPS6 NFKB1 WTAP NBN EIF2AK2 UNC45A MAPT BLK ACVR2B NR1D1 TSC1 NEK8 VPS18 PREB CD38 TYK2 TADA2A HIPK4 SNRNP200 NFRKB GABARAPL1 BIRC3 THAP4 POGK YES1 KLHL36 KSR1 FER ACVR1B PIK3AP1 PTK6 E2F1 MDM2 UHRF1 EPHA4 TRIM49 FES YWHAB FBXW11 RPAP3 TAB1 MAP3K9 MAP4K4 ASS1 KDM4B STIP1 RNGTT CEBPE NFKBIE FBXW5 CDK18 RANBP9 PRPF8 AIP NOX5 NUP62 IDH1 CAMKK2 MRE11 ACVR1C ROR2 MAP2K5 PASK PINK1 AARSD1 FBXO40 TPM3 CDK4 MAPK4 MAP3K8 GRK6 AURKB KCNA6 NR1H3 KCNG1 BCL6 STING1 LMNA NMNAT2 PRDM1 KBTBD7 HMGA1 NEK11 CLK3 PSAT1 IARS2 RAF1 PSMD1 AURKC PRKACB DET1 MAP2K7 GBP1 RSPH3 MDH1 PI4K2A NFIC AKT2 TRADD CDK7 GAN IRS2 MTHFD1 KIT SETDB1 DNAJC7 FBXO4 RYK RHOBTB1 PTK2B PRKAA1 SNCA MAST2 BID EIF3H ITGB2 SPSB3 KCNH2 KDM1A RAG1 HCK RPS6KA5 RSPH6A THRA TPMT RPS4X BSG MAPK6 SIRT1 WASL NUFIP1 NR1I2 MAPK7 ASB17 GRK4 PRKAA2 CDK15 ERBB4 NCSTN ARAF MAP3K2 ESR1 RHOB PKN1 ANAPC2 ANKMY2 PDGFRB KSR2 CHAT FBXO17 PSKH2 FOXP2 CPEB3 ZBED4 FBXO6 SREBF1 HECTD3 NR1I3 AICDA CFTR ACTN1 HIF3A EPHB1 RAPSN TRIM56 APOBEC3G SIRT2 KLHL26 TOMM34 KLHL15 CAMK2G TRIM17 STK11 TBK1 FANCA OGT EGFR FN1 STK32B LY96 GABARAPL2 GLB1 PSKH1 RHOBTB2 STARD13 TAF10 KCNA5 FBXL18 EPHA2 NOX3 CDK6 NTRK1 RNF40 SPSB1 TFDP3 CAMK4 NFE2L2 RIPK3 NHLRC1 CDK11B SP1 KLHL32 MEPCE ANLN MAP3K6 MET CDK5R1 TCF25 FBXW7 LAMP2 BRCA1 CXXC1 TRIM32 NTRK3 STYK1 EPHB6 E2F2 ISX TAB3 FHIT CHUK PTGIS PRKD2 SLC9A1 EIF4EBP1 PIH1D1 DMRTA1 TH NCKAP1 NOX1 BPIFB4 MDM4 FKBP4 KLHL1 FNIP2 TRIM10 RPLP0 PRKN MYG1 KLHL34 CHEK1 DCLK2 FNIP1 GPN1 MAP2K1 SPTAN1 CTNNAL1 RPL5 TSC2 RPS6KA2 MINK1 BTRC OPRM1 HSPH1 HERC4 TRAF2 IKBKG ASB3 CAMK2A FBXL8 APOBEC3B HIPK2 PUS7 AIPL1 RAB3A FBH1 LGALS3BP SVIP FASTK TYRO3 GNAI2 CDK14 ILK KAT5 SLC12A3 PLK3 NTRK2 FBXL3 CUL4B SKP2 DDX24 PTK2 STK38 SLC6A4 UNC45B ZNF74 KHDRBS2 ACTB CNR2 RIPK1 FOXD4L6 MOS SH3RF2 HERC6 TRIM2 KLHL14 CDK9 BRD4 CNN2 DDX5 HMGCR ZMYND10 PRKDC TIMP2 RPS6KB1 MAPK15 TXNRD1 PRKAG1 HDAC6 PRKG2 GPX4 PRKD3 LYN TNK2 AXL MAPK14 MYC BLM DNMT1 LRSAM1 WSB2 APEX2 ZC3H7B FLT1 FASN WT1 CAPN1 ZBTB17 RNF10 KLHL38 EPAS1 PPAT FBXL2 RPS3A CAMK2B IGF1R PRPF19 CHORDC1 MERTK CAMK2D CLU KCTD8 NEK9 ASB2 FBXO10 LRP1 AXIN1

Column: mmc2.xls-1182_all-Unnamed_43
Genes (120): MYLK4 TBK1 FBXL2 TEAD2 CNN2 FBXL8 TCP1 PTGIS NCKAP1 STIP1 NR1I3 ESR1 FHIT EEF1A2 TSG101 EPHB6 STK33 HBB ACVR1B ACVRL1 LYN EGFR LCK ANXA2 PRKCQ UBA52 AURKC FBXL15 ACVR2B TYRO3 TSSK4 BPIFB4 ASL FBXW11 YWHAZ ISX SVIP WASL RPLP0 PTK2B ACTB PRKCA LMNA TTN AURKB STING1 RAC1 RNF19B BID BMX RIPK1 NR1I2 NUP62 CD80 STK32C MINK1 MAX NR2C2 ERBB2 FBXO10 PCGF1 TPM3 TAB3 TSSK3 NWD1 TSSK2 CD79A RPS6KA1 MYLK2 PRKCB HMGA1 HNRNPA1 NR1H3 PRKCI CHEK1 TXN FBXO3 NUAK2 STYK1 HSF2 HDAC1 HSPH1 GABARAPL2 HBG1 ASB4 DET1 SH3RF2 BSG PARK7 DDR1 TRIM2 EPHA2 RNF10 ANKMY2 HERC4 KAT5 NFIC CDK2 FBXL18 ZMYND10 ACVR1C MYLK3 KLHL6 TSSK6 TAF10 HDAC6 ACTG1 RAB3A CDK9 GPX4 MAP4K4 UHRF1 TNK1 HSPB1 POLR2A CAMK2D TSC2 PGK1 IRF3 NEK9

Column: mmc2.xls-1182_all-Unnamed_47
Genes (97): ACVRL1 PRKCQ NDRG1 MAPK14 TSSK2 TNK1 SRPK3 TRIM8 BECN1 BRAF TRIM7 MINK1 TSSK3 HDAC1 PRKCZ ACVR2B TAB3 CDK5R1 MKX TRIM73 SRPK1 RNGTT EIF2AK1 STIP1 TESK2 FBXL2 ZNF74 SPSB3 ACVR1C LARP4B HBB ACVR1B FBXL18 SPSB1 ANLN LAMP2 GABARAPL2 TRIM74 STARD13 MAPK15 PLK3 GUCY1B1 DNAJC7 HBA1 SIRT2 RPS3A BBX CDC37 RAB40A HSPB1 HBG1 ITK HDAC6 MAP4K1 MAP4K4 MYG1 TSG101 FOXP2 NUMA1 SDF2 TESK1 HSPH1 EGFR PRKD3 CXXC1 CAMKMT YWHAZ ROR2 TSSK6 FLCN HMGA1 FAM162A PIWIL2 CHEK1 CAMKV HSF2 BRD4 LCK TSSK4 MB POGK HERC4 TOMM34 PRKCI DLX6 YES1 PRKCA PRKCB GRK4 SETDB1 PPARD PARK7 PRDM1 MAP4 KBTBD4 HCK CDK9

Column: mmc2.xls-1182_0_05-Unnamed_16; mmc7.xlsx-All-NDNB1182
Genes (79): SLC7A11 TPR PPP1R35 CLIC3 SELENBP1 TK1 TYMS RAD51AP1 CDCA5 LRP1 HPS3 ATP5MGL EPHB1 PASK CCNB1 MID1IP1 KHDRBS2 ACSF2 RRM2 H1-1 SPRY4 AAAS SRRD CBFA2T2 PSCA UBE2S DDX51 UBE2C UBE2T CKS2 CLU PTTG1 CRABP2 GLUL PCLAF RADX CFH ALDOB TF CDK1 KIF22 FANCG ZFP62 RARRES1 TJP3 POLR1F CCDC30 LXN TEDC1 LMNB2 CKS1B CLSPN UHMK1 LY6D DYNC2I2 CAPS TFAP2A LMNB1 UBE2D3 CCHCR1 CD320 BUB1 CCNA2 SPRR1A FANCI CCNB2 ANAPC15 PAQR7 AREG DNAJB4 AGR2 AURKB PACSIN1 RTEL1 CRYAB CDC20 ABAT NCR3LG1 CCNDBP1

Column: mmc2.xls-1182_0_05-Unnamed_23; mmc7.xlsx-All-NDNB1182_1
Genes (176): ANTKMT SEC22A AIMP1 HSPA8 PDZD11 TMEM258 AURKAIP1 POTEI EEF1A2 FAM53C UBE2L5 PTPN6 SH3RF3 RBBP7 DNAJB1 DHDDS VIRMA CLDN3 ECI1 EVI2A HM13 CUX2 MAP4K4 CR1 ATP6V0A4 ESPL1 MIS18A ALG13 HSPB1 TNK1 ARPC5 SDHC FAAP100 KRT81 GAMT XIRP2 ANXA10 MCM10 NAB2 PRUNE1 HBB GLMP COX5B COG6 S100A4 HINT3 EPHA5 PNMA1 DNAJB4 GMFG UTP14C AKR1B15 CRABP2 SRSF8 FAM234A HMGCS1 PDCD5 MBOAT2 ADGRG6 CLIC1 RPL18 TECPR1 PDLIM3 ZNF106 ADD2 SACK1D HSPE1 EBP POSTN HSBP1 RPA3 AP3S2 CCDC92 PABPC1L SCD S100A3 NUP62 ACTA1 ATP1A3 NUP35 STK33 RAB1A UBE2T LDAH TRAPPC4 DDX52 RHOD ITPR2 GINM1 DHRSX SPINT1 TOR3A GSTP1 SS18L1 SIAH1 NUP160 STARD3 SRF ROMO1 JAK2 RPL7L1 CCDC86 HMMR NDST2 UBE2L3 DLG3 RIPK1 RBM23 BCL9 NUDCD1 CNEP1R1 HNRNPA1 TAF1B CZIB OXNAD1 NPAT CCDC85B USP46 BCKDHA C1D SIGMAR1 ARFGEF3 VASN HAUS2 HMGN5 HSPA1L NEDD9 ARID1B HERC4 PRPF38A CNKSR3 GTF3C1 MYT1 LYPLAL1 RPL15 TBC1D2B NECAB3 CDK1 OSTC RPLP0 VRK3 CARD10 TUBB3 GKAP1 USP22 AMMECR1L LYRM7 TTC28 DCP1B EPPK1 ARMC10 RING1 MYO10 NT5C3B BYSL YIPF3 KRAS PTS FBXL8 PLEK2 LRRC42 TMEM209 SNRNP27 AHCTF1 UNC50 ANKRD39 MCC ACTBL2 HENMT1 MINK1 ATP2B3 CTSL HSPA2 CHIC2 BPHL SLC25A36

Column: mmc2.xls-1182_0_05-Unnamed_30; mmc7.xlsx-All-NDNB1182_2
Genes (167): NCAPH2 B2M AIMP1 DTX2 HSPB1 CDC42SE1 SRCAP MEAF6 HSPA8 CD81 SLC31A2 ADGRE5 SDC4 KRT1 NDRG1 CTNNBL1 CZIB NAP1L1 SUMO1 MFSD6 TRIM22 ATP6V0C PTRH2 GLRX AASDHPPT ZFAND2B WNT6 RSL1D1 HPDL MICOS13 TYSND1 EPN3 C11orf98 CHTF8 CERS2 COX20 MRPL16 MAP2K3 UBAP1 DDX21 KRT75 TUBB1 WDR7 C5orf22 CDC42 MUC15 RPL36AL B4GALT3 COX17 SCAMP2 RC3H2 MINK1 PAM16 KRT10 GLT8D1 ADIRF SPOUT1 FPGS DNAJB5 PCLAF PARK7 UFM1 ING1 TPX2 AP2S1 DSC3 CCDC134 ATP6V1G2 RPS9 CCNL2 CBX1 LGALS3 DUS3L OFD1 UBQLN1 ECHDC3 TUBA4B HSPA1L UBFD1 DCPH1 RNF2 PEG10 UQCR10 LRRC42 TOMM22 PNPLA6 TMEM70 HERC4 WWTR1 SSR3 ACTR8 GATD1 RPAP1 IFT25 CTSD ISG15 SEC11A SNW1 TXNDC15 RPLP1 SENP3 SECISBP2L ILF2 SDF2 MARK3 VMP1 RSRC2 RPL26 ANAPC1 NFIX DNAJB4 ARID2 PTP4A2 ZNF706 IK NUPR1 CHD3 PRKRIP1 ALDOC SAMD4B YAF2 AKAP9 KPNA4 ATP5MF ACSF3 HBB SETDB1 PABPN1 CHAF1B UBE2G1 CTSC SLC49A4 FTH1 PADI2 LRCH4 GNPTAB SLC35F2 CYTH2 UNC50 CDK16 NEDD8 H1-0 NECAP1 RETREG3 TMEM263 PRCC IVL MRS2 NDUFA6 CD151 ROR1 CCNB2 FDX2 CEACAM6 UBE2G2 LSM5 MTPN MRPL12 MRPS24 RANBP6 GRK2 DHX8 CMC4 CDK5 ANK2 NUCB2 RPL27

Column: mmc2.xls-1182_0_05-Previously_reported_HSP90AB1_Interactors; mmc14.xls-NDNB1_0_05-Previously_reported_HSP90AB1_Interactors
Genes (849): KMT2C HLA-DRB1 ATP5F1A SUGT1 TRDN AIMP2 BRCA2 H2BC1 PRC1 YWHAH EED UBASH3B CUL4A HSPA6 NPHP4 VPS4B CDC5L KHDRBS2 AASS SLC35B2 CCT4 PSAP IARS2 P4HA1 RPL32 PLA2G4A MAP1LC3B INSRR VIRMA MYL6 ITFG1 ZFYVE21 MSX2 ESRRB AR UBL4A GAPDH DDX39B ERBB2 HUWE1 NOTCH1 CDKL4 PPP6C ZRANB1 COPS7A FGD5 VCP NEIL3 UQCRC2 MARK2 FCHSD2 PRKCG ACTB TNNT1 STK33 TLN1 PDK3 NPM1 HSPA8 DDI2 NFKBIB EDRF1 ARFGAP2 ACTN4 CC2D1A CYTH4 CAPZB RPA1 CYP17A1 FBXL6 PRMT1 CAMKMT ALDOA YAF2 PSMA3 RHOBTB2 YWHAE IKBKG NUDC USP15 COPS5 ZC3H18 STK25 DNAJC7 PTK6 YWHAG DTNA ATP5ME RPL7 MYC THOP1 BCAP31 FBP1 B4GALT3 PFN1 VPS45 TUBG1 NEB TUBA1C NCKIPSD COPS6 RPL4 MAPK6 FGR MAGEA3 METTL14 SAR1A AIRE MAPT SOD1 RPS6KA3 DDX46 PIH1D1 NEK8 ITGA6 CIC NANS SEC23B GBF1 RNF123 FYN AMHR2 PPP5C STUB1 LMLN DNAH2 ITK AIP DDX59 HDAC5 TAB1 RPL10A LGALS3BP CCDC8 ACE2 TYRO3 UNK KRAS UBE2M ITGA4 DCTN2 MAP3K10 CCAR1 PSMD4 EFTUD2 ERC1 MVP MAPK14 EIF3E UNC45B NUMA1 CCNF ST13 WDTC1 HSP90AB1 GRWD1 H2BC9 SPRTN CDK7 RUFY1 RAD17 RPL5 HDAC6 SMC1A DERL2 CDH1 LYN TES PDK4 TXNDC5 MAGED2 PSKH2 AGO1 WDR6 HSPA5 MTF2 HLA-DRB5 MDM2 TSHZ1 TUFM NUP107 LRRK2 INPPL1 DDRGK1 GBP2 IQGAP1 GSDMD TNRC18 ASXL1 MAPK3 GALE AXL SGK2 UGGT1 ACTN1 HCFC1 ASXL2 RPLP0 CAP2 KEAP1 FASN ITGB1BP2 SENP3 PLEKHA6 PRKCE P4HB MYH9 CAND1 HEXIM1 POT1 ANKK1 COPS2 COPE KCTD7 SMYD3 TTF2 SLC2A1 LIMK2 CILK1 YAP1 CDK13 ILK RC3H2 AURKA IRAK1 CLK3 FBXO6 RRP12 PPM1B HIF1A BLK LY6E MAP3K14 GLI1 ACD USP19 BSG SERPINB5 HYPK ESR1 RPTOR SMARCC2 DET1 SYNCRIP PKM SLC9A1 PSMD1 HDAC2 EIF2AK1 RPL35 HNRNPD ULK3 FER HNRNPUL1 SNRPD1 XRCC3 IP6K2 RUVBL2 CDK20 EFHC2 ANLN PRKX SPEF2 DCAF4 MTOR MET PGR TP63 UBE2H RABGEF1 PRKN BASP1 FUS MOS CHD3 SSR4 TUBGCP2 FN1 THOC2 CKAP5 AGR2 NDN MOB3C FANCD2 MAP2K1 PCBP1 BCKDK RAB1A BRAF HCK SNRK HSPE1 BIRC3 TUBB4B HLA-DRB3 CDC37 DNAJA2 SIK3 NR2C2 MTCH2 GRK7 PTP4A2 SPG11 NXF1 SOCS1 RNF4 ATXN3 AKT1 HADHA ACTG1 GSK3B IPO7 ASXL3 UCHL1 CDK18 KIAA1671 CHRAC1 PKN3 C5orf22 MAP3K7 RLIM GET4 DCUN1D1 MAU2 DYNLL1 CENPF ANK3 PRKAA1 DIRAS2 HNRNPF STAT1 TSSK2 MCM2 BAZ2B NTRK1 PPP6R3 RPA2 TRIM67 DICER1 PAGE4 GRK2 HDAC4 COPS8 SMC5 PRKACG PFDN2 COPS4 U2AF2 SYVN1 NAA40 PAN2 EPHB6 CDK3 CIT YWHAB PLCG1 KCTD9 ASAP2 METTL3 RRBP1 PEAK1 CARM1 TRIM8 ERO1A CCT5 CDK10 BTG3 SSB TBCB PPIE UBE3A EEF2 FKBP4 RBX1 GRK6 METAP2 MTHFD1 MYCN HSPH1 ATP6V1G1 MKNK1 CUL5 PRKACB TESK2 TMEM41B KRT17 SEC24C TMOD4 CCAR2 TPP2 RAF1 ISG15 CSNK2A2 GTF2E2 LCK HNRNPU IVNS1ABP HDAC1 IGF1R B4GALT1 TOMM34 MYG1 SFT2D2 ADGRB3 CTCF TUBGCP3 STK11 DYRK1B ATG7 RPS20 SBK2 RPS4X GNB2 ATG16L1 STK32C PSAT1 CDKN2A PDIA3 DYNC1I2 FGFR4 CSK SPEN IGFBP4 PPID MYLK4 ARRB2 YWHAZ CRISPLD2 GAN ULK1 INSIG2 GABARAPL1 TRAPPC12 CDC37L1 CDK2 CDK11A MEPCE STIP1 HSP90AA1 AARS1 TRAPPC11 RBM39 PSMD12 BRD4 AURKB CRBN IFIT1 MGMT TRAPPC13 FGFR3 CAP1 MAP4K1 CALR PHB1 GABARAP VDAC2 EGLN1 UPF1 CUL3 SRC STYK1 SNW1 AHCYL1 CALCOCO2 UBQLN2 HSPD1 CEP76 RPL7A AAR2 HLA-DRB4 CRY2 RIN3 PSMD11 ANXA1 UBE2D3 LARS1 FZR1 JUP CCT3 CSNK1G2 PGK1 DBN1 LDHA RPSA BTK CDK15 RIPK4 CLIP1 SRMS MCM6 NUP85 TRAPPC5 MAPK13 EPB41L2 GRM2 TPM3 LATS2 RAD21 CPOX TXLNA RPS6KA4 TSSK6 TSSK1B PPP1R12A INSIG1 JAK2 ARL5A AHNAK MOGS ATP5F1C PNPLA5 BAG3 EXOSC9 CRYL1 MAPRE1 CHMP4C TRIM21 TERF1 HSF1 PTGES3 ACP2 NUP43 PSMC2 ADIPOR2 CUL4B HSPB1 EIF3H OGT CACYBP LRPPRC PSKH1 GOLGA8Q SRSF10 H3-4 KIF14 ATP5PB HSPA1L ZNF746 AGO2 CSNK1A1 EEF1AKMT3 SF3B2 LAMA3 WDR5 LGALS9 AKT3 BTRC MAPK4 ARMC5 CRK RPS16 EIF4A1 JAK3 GRB2 IGF2R KMT2A FLNA CEP250 PLEKHA4 UFL1 PSMC3 PINK1 TNIP1 HNRNPA0 PSMB5 RIOK1 B3GNT2 CDK6 SOX2 MYO15A TET2 HGH1 DDOST LGALS3 MAP3K11 GPS1 RBBP8 HIPK4 TTC4 PTEN PRPF8 DYRK4 LARP7 BAP1 FAF1 TFCP2 SNAI1 SPDL1 OTUD1 FNDC3A GABRA1 RPL6 TXNIP NFKB1 DDX24 ACIN1 RNF31 UBC COPS3 SGTA USP50 PSIP1 AGO3 RPL14 POLE3 UBE2L6 KLHDC4 MAP1B RICTOR CNPY2 ECT2 RPS2 SUMO2 TRAF2 RAB2A POLH ERBB3 CAMK2A TRIM6 PRKCZ TRIM37 BRCA1 DCAF7 NR4A1 SVIL AHSA1 CYLD CDK4 CAST DHX15 ARAF PDIK1L HECTD1 ERP29 LRRC8A METTL22 TXNRD1 DARS1 TTC9C PDK2 SLX4 POLR1D SND1 TUBB HLA-DRA ATP6V1B2 PSMA2 SKI YES1 PRKACA TNNI3K DMXL2 TRIM31 CDC73 CSNK2A1 MAN1A1 RPL30 C9orf78 TBK1 SHC1 MYCBP2 KPNA2 MAPK7 CFTR FKBP5 RO60 RB1CC1 TET3 UNC45A LRRIQ1 FLT4 FGFR1 LHPP TCP1 TINF2 EZH2 SVIP AICDA SPAG17 NR3C1 TAF10 WWP2 MYO9B RAD23B MECP2 COPS7B NEK11 PTPN11 IKBKB RPS3A AGO4 GABARAPL2 PCDH7 MYO3B LRRK1 GNAI2 CDC34 VCAM1 HSPA4 TXN ENO1 FGF11 DSP NEK2 CUL7 KTN1 NPM3 AURKC CDK9 MAP2K2 REV1 MIDN UBE2J1 RBM45 TSC1 CTNNB1 XPO1 ENDOD1 FKBP8 SQSTM1 DNM2 STK32A STK35 IFT38 GPN1 VPS13A PRRC2C CHD2 HTT MCM7 XIAP IFT54 HNRNPA1 STOML2 HAX1 PTDSS2 SHKBP1 SLC25A1 SPTAN1 TRIM5 DCAF1 COL16A1 NME1 POLR1C MAST1 DOCK7 RPS26 SIRPA CD4 KIF20A SHMT2 USP11 GRHPR MDH1 EMC4 RNF113A MAP2K5 CLIC4 TNK2 PRIM1 FKBPL FKBP6 NEK4 DNAJB6 ABL2 NBR1 NPAS1 POLA1 NOS2 BMX MAP2K7 EIF3F TNIP2 HSP90B1 CUL1 BTF3 SLC33A1 EGFR ATP5F1B FOLR1 SEC31A PRRC2A RPL17 RPS6 RPL3 KIF23 PSMD14 PRKDC ALDH1B1 UBA52 GRK5 ARHGAP24 SLC6A4 GIPC2 TAF1D MAPK15 ANKRD55 DPYSL2 PPT1 PML H2BC13 CHMP4B GSK3A HMGB3 GTF2I RECQL4 AGRN HSPA1A CUL2 LMBR1L CCDC117 RPS23 OBSL1 UBE2Q1 RPA3 TUBA1A YWHAQ ADCK1 RPS6KB2 CHUK WASL SERBP1 TRAPPC2L HADHB CDK5 HEY1 FANCA DDR2 ODF2 MCM5 TP53 TRIM25 ADRM1 CCT2 HMGN2 LATS1 RPS6KA1 ZNF598 EXOSC3 PSMC6 HMBOX1 ARF1 RPAP3 FBXL4 MYO19 GLDC UBA1 MYLK2 NEDD4

Column: mmc2.xls-1182_0_05-Unnamed_40
Genes (446): MST1R PRKAB1 PRKCE GUK1 MKNK1 NEK4 PAK3 PRAG1 MAP3K5 UCK2 MAP2K6 HK1 RIPK1 FRK CSNK2B LIMK1 CKB DDR1 RIPK4 RPS6KA2 RPS6KA4 ILK ADCK5 PODXL EFNB3 DLG2 NME2 PACSIN1 AKT3 NEK5 TNIK MAP2K4 PAK4 MAP3K7 PFKP AKT2 NEK3 IRAK4 PRPS2 TNK1 ROCK1 NEK6 SRC PIP4K2C MAPK8 SIK3 CDK17 GAK IKBKB RAF1 PIK3C2G MAP2K2 AK6 RPS6KB1 KSR1 CHEK1 NRBP1 SMG1 MKNK2 MAPK14 RPS6KA3 NCK2 DGKZ EFNB2 CCND3 PHKA1 BRD2 RIOK2 STK25 CDKN1A PIK3C3 STRADA EPHB4 PNKP ADPGK NEK9 MAP3K20 CDK18 HKDC1 PFKM BCKDK PIK3R4 MAPKAPK3 BRAF MAPK3 NAGK AURKA ULK3 UCK1 CHKA TMEM134 NADK DLG3 DAPK3 TGFBR1 BUB1 MAPK13 STK3 RIOK1 CDC42BPA PRKAA1 IKBKG SRMS CIT HUS1 PIP4K2B STK39 STK4 NEK7 STK33 ALDH18A1 DGKH CSK MAP4K2 ATRIP PALS1 CSNK1G2 FN3K SRP72 PXK GSK3B BMP2K EEF2K CDK12 XYLB PRKDC PRKX GALK1 CLP1 CPNE3 BMPR1A BAIAP2 MAP3K3 CDK9 TJP2 DGKA PIK3R1 AK2 DGKQ PDXK WNK3 CDK3 CNKSR3 MAPK9 STC1 RBKS PRKCD TTN DGUOK GSK3A CCT2 RPS6KA5 PRKCH MPP1 PHKB MAST4 LATS1 STK24 CAMK2G CHUK STK10 PRKCI PKN3 MLKL CASK PRPS1 EIF2AK4 PGK1 MELK RIPK2 ERBB3 NME6 TRIO IP6K1 SCYL1 LYN ADK LIMK2 MAP3K11 PHKG1 CCNK EPHB1 MAP4K3 MARK2 STK11 PI4KB FCSK EPHB2 TLK1 AK1 CSNK1A1 NDRG1 TP53RK ABL2 CDK4 BMPR2 TGFBR2 SNRK CKS2 TK1 PRKACB JAK1 NOL9 STK38 PHKA2 MAPK12 CDK11B STK32C COQ8B CDK16 PRKAR2B GALK2 MAP3K6 PRKD2 TAOK3 SHPK NCK1 PRKAG1 PI4K2A AK4 MAPK1 CLK2 ITPKB PTK2 SCYL3 HK2 PIK3CD COASY CHKB FGFR1 CERT1 CSNK1E PIP4K2A DGKE PANK4 CAMK1 PHKG2 RPS6KC1 PIK3C2A BRD4 NRBP2 WNK1 PRKACG PDK1 POMK CDK1 PI4K2B NME7 VRK2 COQ8A PRKCA CDK5 MAST3 CDK13 PFKFB4 EPHA5 PTK7 TYK2 PRKAA2 CDK7 CAMK1D EPHA1 CAMKK2 EIF2AK3 STK17A VRK1 NUCKS1 PKLR CLK3 PDK3 SIK2 FXN TAOK1 NME1 IPMK PRKAR1B GOLGA5 ULK1 CSNK1D INSR CKS1B AK3 EIF2AK1 CRKL CDK19 PIKFYVE MARK4 YES1 TBCK PDK2 PCK2 EPHA4 PGK2 TWF2 PFKL RFK TLK2 PKN2 MVK CDK6 EIF2AK2 ITPKC PMVK MAP3K2 MAP3K21 VRK3 ATM TBK1 PIP5K1A CAMK2B CAMKK1 ROCK2 DOK1 EXOSC10 ADCK1 BRD3 PRP4K TRMT2A THNSL1 PKMYT1 FN3KRP BCR TTK AKT1 TEC SLK CDC42BPB PANK3 ATR CRIM1 PRKAG2 PIK3C2B PRKCZ PAK6 PANK1 MAP4K4 RPS6KA1 ETNK1 OXSM UHMK1 PKM PRKAB2 TK2 NADK2 DDR2 SYK PAK1 ABL1 CDC7 CMPK1 PBK CAMK2A TGFBR3 NME3 CSNK2A1 CMPK2 DCK STK17B CSNK2A2 WNK2 MYLK BUB1B DTYMK MAP2K5 PIK3CA EGFR MAP3K4 CDC42BPG PIK3CB MTOR PIK3R2 UCKL1 MASTL RPS6KA6 WHR1 AK5 MAP4K5 CAMK2D MAPK10 TNK2 PLK1 NEK1 SRPK2 TAOK2 PRKAR1A NUAK1 PALS2 GNE NRP2 CDKL3 MAP2K3 PRKACA STK36 PTK6 MAGI3 FER MAP2K1 PI4KA CDK8 AGK SRPK1 MAPKAPK2 AURKB MINK1 PRKD3 IRAK1 CSNK1G3 ROR1 MAP2K7 MET MAST2 GRK2 PAK2 ARAF PRKAR2A CAB39L EPHB3 PPIP5K2 RIOK3 MARK3 AAK1 EPHA2 ITPK1 TWF1 PRKD1 RPS6KB2 STK26 TKFC JAK2 ERBB2 PASK MAP3K1 CHEK2 PDPK1 PKN1 STK38L AXL GRK6 OXSR1 DYRK1A NMRK1 DCAF1 CDK2 HSPB8 PTK2B PANK2
